Source: Rummagene, which extracts columns of genes from supplementary tables. Genes are given as human symbols even where the study used another organism, and not in the table's order.

Genes (5): ABTB3, ADH1B, FGF7, LHPP, OCA2
Column: 41467_2021_Article_26151.nxml--Locus
Caption: loci at 6p21.32 (rs3828805, OR = 0.77, P = 2.5 × 10−9) and 15q21.2 (rs10851**4**)  Top genome-wide significant regions and the highlighted ones in previous analysis from regional meta-analyses of OCC and HPV(-)OPC pooled analysisP valueHLA regionGenotypedADH1BLHPPBTBD11FGF7

Paper: PMC8511029
